Paper: PMC7713701
Source: Rummagene, which extracts columns of genes from supplementary tables. Genes are given as human symbols even where the study used another organism, and not in the table's order.

Column: v1.xml-Table_3-Gene
Genes (22): BRAF, RB1, KRAS, FGFR3, FLT3, PDGFRA, KDR, KIT, NRAS, GNAS, MET, EGFR, CTNNB1, CDKN2A, TP53, JAK2, FBXW7, IDH1, PTEN, FGFR2, APC, ATM
